Paper: PMC2265402
Source: Rummagene, which extracts columns of genes from supplementary tables. Genes are given as human symbols even where the study used another organism, and not in the table's order.

Column: jcb1800915.nxml--Potential_cyclin_E_Cdk2_substrate
Caption: different proteins, some known Cdk substrates, with potential phosphorylation sites and cyclin binding motifs (**Table I**)  In vitro phosphorylation of potential cyclin E–Cdk2 substrates by different cyclin–Cdk complexesGeneNUMA1bLOC201191PIP5K1CCCNL2RASL11BSIRT2FLJ13111SUPT5HbSTMN2bLOC146909EEF1GTRIT1LOC388799STUB1SRRM2TALDO1SFRS1SNAPAPLOC339287FLJ12949MAP2RPL14FNBP3PRC1dFLJ13305ING5
Genes (19): CCNL2, EEF1G, ING5, MAP2, NUMA1, PIP5K1C, PRC1, PRPF40A, RASL11B, RPL14, SIRT2, SNAPIN, SRRM2, SRSF1, STMN2, STUB1, SUPT5H, TALDO1, TRIT1
